Paper: PMC2383882
Gene lists read by software from the paper's tables and supplementary files (Rummagene). Names were converted to human gene symbols, whatever the organism studied; row order is not kept.

Column: 1471-2121-9-20.nxml--Unnamed_0
Caption: prior study on the role of Oct-4 in maintaining of somatic stem cell property [5**1**]  Comparison of cell surface antigen profile in DPSCs and BMSCsCD14*CD18CD24CD29CD34*CD44CD45*CD59CD73*CD90*CD105*CD150CD166
Genes (7): CD59, ITGB2, ALCAM, ITGB1, CD44, SLAMF1, CD24
